Paper: PMC5634255
Source: Rummagene, which extracts columns of genes from supplementary tables. Genes are given as human symbols even where the study used another organism, and not in the table's order.

Column: JAH3-6-e005747.nxml--Marker
Caption: PBMCs were gently thawed and washed with RPMI **1**  Antibody CharacteristicsIgDCD24CD19CD38CD43IgMCD27CD3
Genes (5): CD24 SPN CD19 CD27 CD38
